Paper: PMC6917775
Gene lists read by software from the paper's tables and supplementary files (Rummagene). Names were converted to human gene symbols, whatever the organism studied; row order is not kept.

Column: 41598_2019_55793_MOESM1_ESM.docx-1-Atoms
Caption: cm−1 corresponds to NH2 group of 1,3,4-thiadiazol-2-amine ring, and its 1H NMR spectrum (Table **S1**)  Supplementary Information
Genes (8): H1-5 C7 C6 C3 H1-1 C2 C4A C5

Column: 41598_2019_55793_MOESM1_ESM.docx-8-Atom_1; 41598_2019_55793_MOESM1_ESM.docx-10-Atom_2
Caption: cm−1 corresponds to NH2 group of 1,3,4-thiadiazol-2-amine ring, and its 1H NMR spectrum (Table **S1**)  Supplementary Information
Genes (10): C12orf57 C5 C9 C7 C4A PLAC8 SUPT20H C2 C6 C3

Column: 41598_2019_55793_MOESM1_ESM.docx-10-Atom_1
Caption: cm−1 corresponds to NH2 group of 1,3,4-thiadiazol-2-amine ring, and its 1H NMR spectrum (Table **S1**)  Supplementary Information
Genes (9): C6 PSMD1 C7 SUPT20H C5 C3 C4A C12orf57 C2
